Paper: PMC12016085
Gene lists read by software from the paper's tables and supplementary files (Rummagene). Names were converted to human gene symbols, whatever the organism studied; row order is not kept.

Column: 13024_2025_831_MOESM1_ESM.pdf-1-Unnamed_0
Genes (6): GFAP, CTSD, GAPDH, CTSB, TMEM106B, LAMP1
